Source: Rummagene, which extracts columns of genes from supplementary tables. Genes are given as human symbols even where the study used another organism, and not in the table's order.

Genes (10): ARID3A, EGR1, GATA4, IRF1, NHLH1, RUNX2, SOX5, STAT1, ZEB1, ZNF263
Column: genes-09-00032.nxml--Known_or_Similar_Motifs

Paper: PMC5793184
